Paper: PMC12082859
Source: Rummagene, which extracts columns of genes from supplementary tables. Genes are given as human symbols even where the study used another organism, and not in the table's order.

Column: 12885_2025_Article_13833.nxml-Table_1-Gene_Name
Genes (15): BAX, MT2A, CDC45, CDC6, EXO1, ESM1, FAM111B, OPCML, IFI27, E2F2, MCM10, GAPDH, CLSPN, CDK4, CDKN2A

Column: 12885_2025_Article_13833.nxml-Table_4-Name
Genes (10): FAM111B, CLSPN, MCM10, EXO1, OPCML, ESM1, E2F2, MT2A, CDC6, CDC45
